Gene lists read by software from the paper's tables and supplementary files (Rummagene). Names were converted to human gene symbols, whatever the organism studied; row order is not kept.

Genes (69): ADGRG7, AGER, ALPL, APOBR, ATG16L2, C16orf54, CCL17, CDC42EP2, CFP, CHIT1, CHRNE, CLC, CLCA1, CORIN, CRABP2, CST1, CTSK, CYB5D1, FAM209B, FBXO40, FOLR3, GATA1, GATA2, GCSAML, GJC2, HDC, HSPA6, IFI27, IL13, IL1B, IL5, JAML, KCNK7, KLF2, LGALS12, LMTK1, LOC728392, LPAR2, LRFN1, LST1, MAP1LC3A, MARCHF1, MEIS3, MNDA, MUC2, MYBL1, NFE2, NFIL3, NTRK1, P2RX1, PGLYRP1, PLA1A, PRB1, PROK2, RAB24, RCN3, S100A12, SAP25, SH2B2, SLC22A14, SLC4A10, SPATA2L, TCAP, TEK, THBS1, TMEM88, TMEM91, TSPAN2, ZNF467
Column: 41598_2018_19837_MOESM2_ESM.xlsx-Table_S3-Unnamed_1
Caption: Supplementary Tables S1–11

Genes (824): AADAC, ABCA10, ABCA13, ABCC6, ABHD12B, ACBD7, ADAMTSL3, ADCY2, ADCY6, ADGB, ADGRA3, ADGRF5, ADGRG1, ADGRV1, ADH1C, ADH7, ADRA2A, ADRB1, ADSS1, AGBL2, AGR2, AGR3, AK7, AK8, AKAP14, AKAP6, AKR1C1, AKT1S1, ALDH1L1, ALDH3A1, ALOX15, ALYREF, AMOT, ANK3, ANKK1, ANKRD45, ANKRD65, ANKRD66, ANKUB1, ANO1, ANO7, AP1M2, APOBEC4, APOD, AQP3, ARFGEF3, ARFIP2, ARHGAP39, ARHGAP40, ARHGAP42, ARMC3, ARMH1, ARMH4, ATF5, ATG101, ATP13A5, ATP2C2, ATP5ME, ATP7B, AUTS2, B3GNT6, B4GALNT3, B9D1, BAIAP3, BATF3, BBOF1, BCAS1, BDKRB2, BEND7, BEST4, BMP3, BMPR1B, BPIFB1, BSPRY, C11orf16, C11orf52, C11orf97, C16orf89, C1orf141, C1orf210, C1orf87, C21orf58, C22orf15, C2orf81, C3orf52, C6orf118, C7orf57, C9orf152, CABCOCO1, CACFD1, CACNA1D, CACNG6, CALCRL, CAMK1, CAP2, CAPN13, CAPN8, CAPN9, CAPS, CAPS2, CAPSL, CATSPERD, CAVIN2, CC2D2A, CCDC13, CCDC146, CCDC157, CCDC17, CCDC170, CCDC181, CCDC190, CCDC30, CCDC33, CCDC34, CCDC39, CCDC40, CCDC60, CCDC74A, CCDC74B, CCDC78, CCDC80, CCDC81, CCDC89, CCL17, CCL22, CCL26, CCN2, CCNA1, CCNO, CD164L2, CD1B, CD1C, CD1E, CD207, CD24, CDC20B, CDC42EP4, CDC42EP5, CDC50B, CDH1, CDH26, CDHR3, CDHR4, CDKL2, CDON, CEBPE, CEL, CEP126, CETN2, CFAP100, CFAP107, CFAP119, CFAP126, CFAP141, CFAP144, CFAP157, CFAP161, CFAP184, CFAP206, CFAP20DC, CFAP210, CFAP221, CFAP251, CFAP263, CFAP276, CFAP300, CFAP43, CFAP44, CFAP45, CFAP46, CFAP52, CFAP53, CFAP57, CFAP61, CFAP65, CFAP69, CFAP70, CFAP73, CFAP74, CFAP77, CFAP90, CFAP91, CFAP95, CFAP96, CFAP99, CFI, CFTR, CGN, CHIT1, CHL1, CHN2, CHP2, CHST6, CHST9, CIB1, CIBAR2, CIMAP3, CIMIP1, CIMIP2B, CITED4, CLC, CLCA1, CLCA2, CLDN10, CLDN3, CLEC4F, CLEC4G, CLIC6, CLU, CLXN, CMTM4, CMYA5, CNGA4, COBL, COL21A1, COL28A1, COL4A5, CP, CPA3, CRACDL, CREB3L1, CRISPLD1, CROCC, CSRP2, CST1, CST2, CST4, CTNNAL1, CTSK, CTTN, CTXN1, CX3CL1, CXCL17, CYB561, CYP2A13, CYP2A6, CYP2B6, CYP2C18, CYP2F1, CYP2J2, CYP4B1, DACH1, DAW1, DCBLD2, DCDC1, DCDC2B, DDR1, DEGS2, DENND6B, DLEC1, DLG3, DMTN, DNAAF1, DNAAF19, DNAAF3, DNAAF6, DNAAF8, DNAH10, DNAH11, DNAH12, DNAH2, DNAH3, DNAH5, DNAH6, DNAH7, DNAH9, DNAI1, DNAI2, DNAI3, DNAI4, DNAI7, DNAJB13, DNAJC12, DNALI1, DNASE1L3, DNER, DOC2A, DPCD, DQX1, DRC1, DRC10, DRC11, DRC12, DRC2, DRC3, DRC5, DRC8, DSG2, DTHD1, DUOX1, DYDC2, DYNC2I2, DYNLRB2, DYNLT1, DYNLT2B, DYNLT5, DZIP1, ECRG4, ECT2L, EFCAB10, EFCAB12, EFCAB6, EFEMP1, EFHB, EFHC1, EFHC2, EML1, ENAH, ENHO, ENKUR, ENO4, ENPP1, ENTPD3, EPB41L4B, EPCAM, EPHX2, EPPIN, ERBB2, ERBB4, ERICH3, ERICH5, ERLN, ERN2, ESPN, ESRRG, EYA1, EYA4, F13A1, FA2H, FAAH2, FABP6, FAM149A, FAM161A, FAM171A1, FAM174B, FAM184A, FAM216B, FAM227A, FAM229B, FAM47E, FAM81A, FAM81B, FANK1, FBXO15, FBXO36, FCGBP, FCMR, FER1L6, FETUB, FGF14, FGFR2, FILIP1, FLACC1, FMOD, FOXA1, FOXA3, FOXJ1, FRMPD2, FSIP1, FXYD3, FYB2, FZD3, FZD6, GALNT18, GAS2L2, GATA1, GATA2, GCSAML, GIPR, GLB1L2, GMNC, GNAI1, GOLM1, GPRC5C, GPX2, GPX8, GRAMD2A, GRHL2, GRIN3B, GSTA1, GSTA2, HDC, HERC5, HHLA2, HID1, HMGB3, HMGCS2, HOATZ, HOOK1, HRH4, HS6ST2, HSD17B13, HSPA4L, HYAL1, HYAL3, HYDIN, IFI35, IFT22, IFT56, IFT81, IGFBP5, IGFBP7, IGLON5, IGSF3, IL13, IL20RA, IL33, IL33R, IL5, IL5RA, ILDR1, INHBB, IQANK1, IQCH, IQUB, IRX3, IRX5, ISG15, KCNH3, KCNJ16, KCNRG, KCTD1, KCTD14, KIAA1217, KIAA1549, KIAA1671, KIF19, KIF21A, KIF9, KIT, KLHDC7A, KLHDC9, KLHL13, KNDC1, KRT8, LAMC2, LARP6, LAYN, LCA5, LCA5L, LDLRAD1, LEKR1, LGALS12, LIFR, LIMCH1, LONRF2, LOX, LOXL4, LRGUK, LRIG1, LRIG3, LRP11, LRP5, LRP6, LRRC10B, LRRC18, LRRC23, LRRC43, LRRC46, LRRC49, LRRC56, LRRC71, LRRC73, LRRC74B, LRRIQ1, LRRN1, LRTOMT, LURAP1L, LYPD6B, MAGED1, MAGIX, MAL2, MANF, MAOA, MAOB, MAP1A, MAP1B, MAP3K19, MAP6, MAPK10, MAPK15, MAPK8IP1, MARCHF10, MARK1, MARVELD2, MATCAP2, MB, MCF2L, MDH1B, MECOM, METRN, MIA, MID1, MINDY4, MISP, MMP10, MNS1, MOK, MORN1, MORN2, MORN3, MORN5, MPDZ, MRAP2, MROH9, MS4A2, MS4A8, MSMB, MST1R, MT2A, MTSS2, MUC13, MUC15, MUC16, MUC2, MUC5B, MYCBPAP, MYH14, MYLK, MYO1B, MYO5C, NAALADL2, NAT14, NBEA, NCALD, NEBL, NEGR1, NEK10, NEK11, NEK5, NFIB, NHLRC4, NME5, NME9, NOS2, NPDC1, NPHP1, NPNT, NQO1, NR2F2, NR2F6, NRG4, NRXN3, NTRK1, NTRK2, NTS, NUCB2, NUDC, NUDT16, NWD1, OBSL1, ODAD1, ODAD2, ODAD3, ODAD4, OLFM2, OLFML2A, OLFML3, OSBPL6, OSCP1, OVOL2, OXTR, PACRG, PALMD, PARP15, PARVA, PBX1, PCDH20, PCDH7, PCYT1B, PDE4A, PDLIM4, PFN2, PHYHD1, PIERCE1, PIGR, PIH1D2, PITPNM3, PLA1A, PLAAT2, PLAAT5, PLCB4, PLCE1, PLCH1, PLEKHA5, PLEKHG7, PLEKHS1, PLPP2, PLPPR3, PLS1, PLSCR4, PLXNB1, PMEL, PODXL, POSTN, POU2AF3, PPIL6, PPP1R14A, PPP1R16A, PPP1R36, PPP1R9A, PRB1, PRB3, PRICKLE2, PRKAA2, PRODH, PROM1, PRR15, PRR15L, PRR29, PRR4, PRRT3, PRSS12, PRSS23, PRSS33, PTGDR2, PTK7, PTPRF, PTPRN2, PTPRT, PTPRU, PYCR1, PYROXD2, PZP, RAB36, RAB3B, RAMP1, RAP1GAP, RASEF, RASSF6, RASSF9, RBM20, RBM24, RGS10, RGS22, RHPN1, RHPN2, RIBC1, RIBC2, ROPN1L, RP1, RPGRIP1L, RRAD, RSPH1, RSPH10B, RSPH14, RSPH4A, RSPH9, RTP4, RUFY4, RYR3, SACK1E, SACK1F, SAMD15, SAP30, SAXO2, SAXO4, SCAMP5, SCARA3, SCD5, SCGB2A1, SCHIP1, SCN4B, SDK1, SDSL, SEC14L3, SELENBP1, SEPTIN5, SERPINB10, SERPINB3, SEZ6L2, SFTPB, SHANK2, SIGLEC8, SIX1, SIX2, SIX4, SLC13A3, SLC16A9, SLC22A16, SLC23A1, SLC25A29, SLC25A4, SLC26A4, SLC27A2, SLC2A10, SLC2A12, SLC34A2, SLC44A4, SLC4A4, SLC4A7, SLC51A, SLC52A1, SLC5A8, SLC6A14, SLC6A9, SLC7A2, SLC9A3, SLFN13, SLITRK6, SLPI, SMARCA1, SMIM22, SMIM31, SMPD3, SNCAIP, SNTN, SOCS2, SOX2, SOX21, SPA17, SPACA9, SPAG16, SPAG17, SPAG6, SPAG8, SPATA17, SPATA18, SPATA33, SPATA6L, SPDEF, SPEF1, SPEF2, SPINT2, SPMIP6, SPNS3, SPON2, SPRN, SRD5A2, ST6GALNAC1, STEAP2, STK33, STMND1, STOML3, STOX1, STRA6, STRN, SURF2, SVEP1, SYBU, SYNE3, SYTL2, SYTL5, TACC2, TCIM, TEKT1, TEKT2, TEKT4, TEX26, TEX9, TFF1, TFF3, THRB, TIMM10, TIPE1, TMC4, TMC5, TMCC2, TMEM125, TMEM190, TMEM231, TMEM232, TMEM67, TMEM98, TMPRSS3, TMSB10, TNFRSF19, TOGARAM2, TOM1L1, TOMM34, TOX3, TP73, TPPP3, TPSAB1, TPSB2, TRIM7, TRIP13, TRMT9B, TRPV5, TSGA10, TSNAXIP1, TSPAN1, TSPAN11, TSPAN19, TSPAN8, TTC16, TTC29, TTC39A, TTLL10, TTLL7, TTLL9, TUB, TUBA4B, TUSC3, UAP1, UBXN10, UGT2A1, UNC119B, UPK1B, USP2, VANGL2, VMO1, VSTM1, VSTM2L, VTCN1, VWA3A, VWA3B, WDR38, WDR54, WDR93, WFDC2, WFDC6, WNK2, WNT5A, WNT7B, XBP1, ZBBX, ZC2HC1C, ZDHHC1, ZFAT, ZMYND10, ZNF474, ZNF688, ZNF750
Column: 41598_2018_19837_MOESM2_ESM.xlsx-Table_S4-Unnamed_1
Caption: Supplementary Tables S1–11

Genes (840): AADAC, ABCA10, ABCA13, ABCA5, ABHD12B, ABI2, ACBD7, ADAMTS14, ADAMTSL3, ADCY2, ADCY6, ADGB, ADGRA3, ADGRF5, ADGRG1, ADGRV1, ADH1C, ADH7, ADRA2A, ADRB1, AGBL2, AGR2, AGR3, AK7, AKAP14, AKAP6, AKT1S1, ALOX15, AMOT, ANG, ANK3, ANKK1, ANKRD45, ANKRD65, ANKRD66, ANKUB1, ANO1, ANO7, AP1M2, APCDD1, APOBEC4, APOD, ARFGEF3, ARHGAP29, ARHGAP39, ARHGAP42, ARHGEF37, ARMC3, ARMH4, ASIC1, ASTN2, ATF5, ATP13A5, ATP2C2, ATP7B, AUTS2, AXIN2, AZIN2, B4GALNT3, B4GALT4, B9D1, BBOF1, BCAM, BCAS1, BCL2L14, BCL2L15, BCL7A, BEST4, BEX5, BIK, BMP3, BMPR1B, BPIFB1, BSPRY, BUD23, C10orf95, C11orf16, C11orf52, C11orf97, C16orf46, C16orf89, C1orf141, C1orf210, C1orf87, C21orf58, C22orf15, C2orf81, C6orf118, C7orf57, C9orf152, CA12, CABCOCO1, CACHD1, CACNG6, CAP2, CAPN13, CAPN8, CAPN9, CAPS, CAPS2, CAPSL, CATSPERD, CAV2, CAVIN2, CBS, CCDC17, CCDC170, CCDC181, CCDC190, CCDC30, CCDC33, CCDC39, CCDC40, CCDC60, CCDC74A, CCDC74B, CCDC78, CCDC80, CCDC81, CCDC89, CCL28, CCN4, CCNA1, CCNO, CD164L2, CD24, CDC20B, CDC42EP5, CDC50B, CDH1, CDH26, CDH3, CDHR3, CDHR4, CDKL2, CDON, CEBPE, CEP112, CEP126, CERKL, CETN2, CFAP100, CFAP107, CFAP126, CFAP141, CFAP144, CFAP157, CFAP161, CFAP184, CFAP206, CFAP20DC, CFAP210, CFAP221, CFAP251, CFAP263, CFAP276, CFAP300, CFAP43, CFAP44, CFAP45, CFAP46, CFAP52, CFAP53, CFAP57, CFAP61, CFAP65, CFAP69, CFAP70, CFAP73, CFAP74, CFAP77, CFAP90, CFAP91, CFAP95, CFAP96, CFAP99, CFH, CFI, CFTR, CGN, CH25H, CHL1, CHPF, CHST6, CHST9, CIBAR2, CIMAP3, CIMIP1, CIMIP2B, CLC, CLCA1, CLCA2, CLDN10, CLDN3, CLIC6, CLU, CLXN, CMPK2, CMTM4, CMYA5, CNGA4, COBL, COL21A1, COL28A1, COL4A5, CP, CPA3, CRACD, CRACDL, CREB3L1, CREB3L4, CRISPLD1, CROCC, CST1, CST2, CST4, CTNS, CTTN, CTXN1, CX3CL1, CXCL17, CYB561, CYP2A13, CYP2B6, CYP2C18, CYP2F1, CYP2J2, CYP4B1, CYP4X1, DACH1, DAW1, DBNDD1, DCBLD2, DCDC1, DCDC2B, DDAH1, DDR1, DEGS2, DENND6B, DHX58, DLEC1, DLG3, DMTN, DNAAF1, DNAAF19, DNAAF3, DNAAF6, DNAAF8, DNAH10, DNAH11, DNAH12, DNAH2, DNAH3, DNAH5, DNAH6, DNAH7, DNAH9, DNAI1, DNAI2, DNAI3, DNAI4, DNAI7, DNAJB13, DNAJC12, DNALI1, DNASE1L3, DNER, DPCD, DRC1, DRC10, DRC11, DRC2, DRC3, DRC4, DRC5, DRC9, DSG2, DTHD1, DTX3, DUOX1, DYDC2, DYNLRB2, DYNLT2B, DYNLT5, DZIP1, ECRG4, ECT2L, EFCAB10, EFCAB6, EFEMP1, EFHB, EFHC1, EFHC2, EGFR, EML1, ENAH, ENDOG, ENKUR, ENO4, ENTPD3, EPB41L4B, EPCAM, EPHX2, EPPIN, EPS8, ERBB2, ERBB4, ERICH3, ERICH5, ERLN, ERN2, ESPN, ESRRG, EYA1, EYA4, FA2H, FAAH2, FABP6, FAM149A, FAM161A, FAM169A, FAM171A1, FAM174B, FAM184A, FAM216B, FAM227A, FAM229B, FAM47E, FAM81A, FAM81B, FANK1, FAT1, FBXO15, FBXO36, FBXW9, FCGBP, FER1L6, FETUB, FGF14, FGFR2, FILIP1, FLACC1, FMOD, FOXA1, FOXA3, FOXJ1, FRMPD2, FSTL1, FXYD3, FYB2, FZD3, FZD4, FZD6, GALNT18, GAS2L2, GCNT4, GJB5, GLB1L2, GMNC, GNA14, GNLY, GPRC5C, GPX2, GPX8, GRAMD2A, GRHL2, GSTA1, GSTA2, GUCY1A1, HESX1, HHLA2, HID1, HMGB3, HMGCS2, HOATZ, HOOK1, HRH4, HS6ST2, HSD17B13, HSPA4L, HYDIN, IFT22, IFT38, IFT56, IFT70A, IFT80, IFT81, IGFBP5, IGFBP7, IGSF3, IL20RA, IL33, IL5RA, ILDR1, INHBB, IQANK1, IQCH, IQUB, IRX3, IRX5, ITLN1, KATNAL2, KCNH3, KCNJ16, KCNRG, KCTD1, KCTD14, KIAA1217, KIAA1549, KIAA1671, KIF19, KIF21A, KLHDC7A, KLHDC9, KLHL13, KNDC1, KRT8, KRTCAP3, LAMA3, LARP6, LAYN, LCA5, LCA5L, LDLRAD1, LGALS12, LIFR, LIMCH1, LONRF2, LOX, LOXL4, LRGUK, LRIG1, LRIG3, LRP11, LRP2BP, LRP6, LRRC10B, LRRC18, LRRC23, LRRC43, LRRC46, LRRC49, LRRC56, LRRC71, LRRC73, LRRC74B, LRRIQ1, LRTOMT, LTK, LURAP1L, LYPD6B, MAGED1, MAGEF1, MAL2, MAOA, MAOB, MAP1A, MAP1B, MAP3K19, MAP6, MAP9, MAPK10, MAPK15, MAPK8IP1, MARCHF10, MARCHF2, MARK1, MARVELD2, MATCAP2, MATN2, MB, MCF2L, MDH1B, MECOM, MET, MID1, MINDY4, MNS1, MOK, MORN2, MORN5, MPDZ, MRAP2, MROH9, MS4A2, MS4A8, MSMB, MST1R, MT2A, MTSS2, MUC13, MUC15, MUC16, MUC2, MUC5B, MYCBPAP, MYH14, MYLK, MYO1B, MYO1D, MYO5C, MYO9B, NAALADL2, NAIP, NAT14, NAV2, NBEA, NBL1, NCALD, NCOA7, NEBL, NEGR1, NEK10, NEK11, NEK5, NELL2, NFASC, NFIB, NHLRC4, NME2, NME5, NME9, NOPCHAP1, NOS2, NPDC1, NPHP1, NPNT, NQO1, NR2F2, NRSN2, NRXN3, NTN1, NTN4, NTRK2, NTS, NUCB2, NUP62CL, NWD1, OBSL1, OCIAD2, ODAD1, ODAD2, ODAD3, ODAD4, ODF2L, OLFM2, OLFML3, OSBPL6, OSCP1, OVOL2, OXTR, PACRG, PALMD, PARVA, PBX1, PCDH20, PCDH7, PCLO, PCYT1B, PDCL3, PDE8B, PDLIM2, PDLIM4, PERP, PFN2, PHGDH, PHLDB2, PHYHD1, PIERCE1, PIGR, PIH1D2, PIK3R3, PITPNM3, PLAAT2, PLAAT5, PLCB4, PLCE1, PLCH1, PLEKHA5, PLEKHG5, PLEKHG7, PLEKHH1, PLEKHS1, PLPP2, PLPPR3, PLS1, PLSCR4, PLXNB1, PMEL, PNPT1, PODXL, POSTN, POU2AF3, PPIL6, PPP1R16A, PPP1R36, PPP1R9A, PPP4R4, PRB1, PRB3, PRICKLE2, PRKAA2, PRODH, PROM1, PRPH, PRR15, PRR15L, PRR29, PRR4, PRSS12, PRSS23, PRSS33, PTGDR2, PTGFR, PTK7, PTPRF, PTPRT, PTPRU, PTPRZ1, PXDC1, PYCR1, PZP, RAB36, RAB3B, RAB6B, RADX, RAP1GAP, RASEF, RASIP1, RASSF6, RASSF9, RBM20, RBM24, RGS22, RHOC, RHPN1, RHPN2, RIBC1, RIBC2, RIMKLA, ROBO1, ROPN1L, RP1, RPGRIP1L, RRAD, RSPH1, RSPH10B, RSPH14, RSPH4A, RSPH9, RTP4, RYR3, SACK1E, SAMD15, SAXO2, SAXO4, SCARA3, SCD5, SCGB1A1, SCGB2A1, SDK1, SDR42E1, SDSL, SEC14L3, SELENBP1, SEMA3A, SEMA5A, SEPTIN5, SERPINB10, SERPINB3, SERPINF1, SEZ6L2, SHANK2, SIGLEC8, SIX1, SIX2, SIX4, SIX5, SLC12A2, SLC13A3, SLC16A9, SLC22A16, SLC22A23, SLC23A1, SLC24A3, SLC25A4, SLC26A4, SLC27A2, SLC29A4, SLC2A10, SLC2A12, SLC34A2, SLC44A3, SLC44A4, SLC4A4, SLC52A1, SLC5A1, SLC5A8, SLC6A9, SLC7A2, SLC9A3, SLFN13, SLITRK6, SLPI, SMARCA1, SMIM22, SMIM31, SMPD3, SNCA, SNCAIP, SNTN, SOCS2, SOX2, SOX21, SOX9, SPA17, SPACA9, SPAG16, SPAG17, SPAG6, SPAG8, SPATA17, SPATA18, SPATA6L, SPDEF, SPEF1, SPEF2, SPMIP6, SPNS3, SPON2, SRD5A2, SRGAP3, ST6GALNAC1, STEAP2, STK33, STMND1, STOML3, STOX1, STRA6, SUSD4, SVEP1, SYBU, SYNM, SYTL2, SYTL5, TACC2, TBX1, TCIM, TEKT1, TEKT2, TEKT4, TEX26, TEX9, TFF1, TFF3, THRB, TIMP4, TIPE1, TLR3, TMC4, TMC5, TMCC2, TMEM125, TMEM184A, TMEM190, TMEM231, TMEM232, TMEM67, TMEM98, TMPRSS3, TMSB10, TNFRSF19, TOGARAM2, TOM1L1, TOMM34, TOX3, TP73, TPM1, TPPP3, TPSAB1, TPSB2, TPSD1, TRABD2A, TREX1, TRIM7, TRMT9B, TRPV5, TRPV6, TSGA10, TSHZ2, TSNAXIP1, TSPAN1, TSPAN11, TSPAN12, TSPAN13, TSPAN18, TSPAN19, TSPAN8, TTC16, TTC29, TTC39A, TTLL10, TTLL7, TTLL9, TUB, TUBA4B, TUSC3, UAP1, UBFD1, UBXN10, UGT2A1, UNC119B, UPK1B, VANGL2, VIPR1, VSIG1, VSTM1, VSTM2L, VTCN1, VWA3A, VWA3B, WDR31, WDR38, WDR54, WDR93, WFDC2, WFDC6, WNK2, WNT5A, ZBBX, ZC2HC1C, ZDHHC1, ZFAT, ZMYND10, ZMYND12, ZNF214, ZNF474, ZNF704, ZNF750, ZNF853
Column: 41598_2018_19837_MOESM2_ESM.xlsx-Table_S5-Unnamed_1
Caption: Supplementary Tables S1–11

Genes (172): ACTA2, AGR2, AJUBA, ALOX15, AMOT, ANK3, AOPEP, AP1M2, ARFGEF3, AZGP1, BDKRB2, CARS2, CAV2, CAVIN2, CBLC, CCDC80, CCL17, CCL26, CCN2, CCND3, CD1A, CD1B, CD1C, CD1E, CD200R1, CD209, CD2AP, CD300LF, CDC42EP5, CDH1, CDH3, CFI, CFTR, CHN2, CHST10, CLCA2, CLDN1, CLDN3, CLDN4, CLU, COL1A1, CTNNA1, CTNNAL1, CTTN, CX3CL1, CYBB, CYP2J2, DAG1, DDR1, DECR1, DNAJB4, DSG2, DUOX1, DUSP3, EFNA1, EGFR, EPHX2, EPPK1, EPS8, ERBB2, ESRP2, FASN, FBLIM1, FCER1A, FGFR2, FOXA1, FOXA3, FSTL1, FXYD3, G6PD, GATA1, GATA2, GLIPR2, GNAI1, GPBAR1, GRHL2, HDC, HMGB3, HOMER2, ID4, IGFBP3, IL13, IL33, IL33R, IL5, IRF6, ITGB4, ITGB6, KITLG, KRT8, LAMA3, LAMC2, LAMP1, LOX, LSR, MAGI1, MAPK10, MAPK8IP1, MAPKAPK3, MATK, MEIS2, MFNG, MS4A2, MSMB, MST1R, MUC13, MUC16, MUC2, MYO1B, MYO1D, NET1, NFIB, NHERF2, NOS2, NRG4, NTN1, NTRK1, NTS, OCLN, PBX1, PDLIM4, PIK3R3, PKP2, PKP4, PLCE1, PLEKHA7, PLOD2, PLXNB1, PODXL, POSTN, PPP2R5A, PRKAA2, PRR15L, PTPN21, PTPRF, PTPRK, PTPRU, PTPRZ1, RAP1GAP, RRAS2, RUSC1, SCD5, SEMA3A, SERPINA1, SERPINB3, SERPINB4, SERPINB5, SIX1, SLC12A2, SLC26A4, SLC5A1, SOX9, SPDEF, SPTLC1, SQLE, ST3GAL6, STRBP, STX6, STXBP1, TFAP2A, TLR3, TOM1L1, TP63, TPBG, TPD52, TPP1, TRPV1, TUBB4B, USF2, YES1, YWHAB, ZFYVE9
Column: 41598_2018_19837_MOESM2_ESM.xlsx-Table_S7-Unnamed_1
Caption: Supplementary Tables S1–11

Genes (74): ACTA2, AOPEP, AP1M2, ARFGEF3, BDKRB2, CARS2, CAV2, CBLC, CCN2, CD2AP, CDH1, CLU, COL1A1, CTNNA1, CTTN, CX3CL1, CYBB, CYP2J2, DAG1, DSG2, DUOX1, DUSP3, EFNA1, EGFR, EPS8, ERBB2, FASN, FBLIM1, FGFR2, GLIPR2, GPBAR1, HDC, HMGB3, IGFBP3, IL13, IL33, ITGB4, KITLG, LAMC2, LSR, MAPK8IP1, MAPKAPK3, MS4A2, MST1R, MYO1B, MYO1D, NFIB, NOS2, NTRK1, NTS, PBX1, PIK3R3, PLCE1, POSTN, PTPN21, PTPRF, PTPRK, RUSC1, SCD5, SLC12A2, SLC5A1, SOX9, SPDEF, SPTLC1, STX6, TFAP2A, TLR3, TOM1L1, TP63, TPP1, TRPV1, TUBB4B, YES1, YWHAB
Column: 41598_2018_19837_MOESM2_ESM.xlsx-Table_S7-Unnamed_2
Caption: Supplementary Tables S1–11

Genes (66): ACTA2, AGR2, AP1M2, CAVIN2, CCDC80, CCN2, CCND3, CDH1, CDH3, CHST10, CLDN3, CLDN4, CLU, COL1A1, CTTN, CYP2J2, DAG1, DECR1, DSG2, EFNA1, EGFR, EPHX2, EPPK1, ERBB2, FASN, FGFR2, FOXA1, FSTL1, FXYD3, GNAI1, HOMER2, IGFBP3, IL33R, IRF6, ITGB4, LAMA3, LAMC2, LAMP1, LSR, MAPK8IP1, MATK, MFNG, MSMB, MUC13, NET1, NFIB, NOS2, NRG4, NTRK1, PBX1, PDLIM4, PIK3R3, PLOD2, PLXNB1, PODXL, PPP2R5A, PRR15L, PTPRK, PTPRZ1, SPDEF, SQLE, ST3GAL6, STRBP, TFAP2A, TPD52, USF2
Column: 41598_2018_19837_MOESM2_ESM.xlsx-Table_S7-Unnamed_3
Caption: Supplementary Tables S1–11

Genes (57): ACTA2, AJUBA, AMOT, ANK3, AOPEP, AZGP1, CCL17, CDC42EP5, CDH1, CDH3, CFTR, CLCA2, CLDN1, CLDN3, CLDN4, CTNNA1, DDR1, DNAJB4, EGFR, ERBB2, ESRP2, FOXA1, GLIPR2, GRHL2, ID4, IGFBP3, IL13, IL5, ITGB6, KRT8, LOX, MAGI1, MAPKAPK3, MEIS2, MST1R, MUC16, NHERF2, OCLN, PBX1, PKP2, PKP4, PLEKHA7, PODXL, POSTN, PRKAA2, PTPRF, PTPRU, RAP1GAP, RRAS2, SEMA3A, SIX1, SOX9, SPDEF, TFAP2A, TPBG, YES1, ZFYVE9
Column: 41598_2018_19837_MOESM2_ESM.xlsx-Table_S7-Unnamed_4
Caption: Supplementary Tables S1–11

Genes (48): ALOX15, CCL17, CCL26, CCN2, CD1A, CD1B, CD1C, CD1E, CD200R1, CD209, CD300LF, CDH1, CFI, CHN2, COL1A1, CTNNAL1, CX3CL1, CYBB, DUOX1, EGFR, FCER1A, FOXA3, G6PD, GATA1, GATA2, HDC, HOMER2, IL13, IL33, IL33R, IL5, KITLG, MAPK10, MATK, MUC2, NOS2, NTN1, POSTN, SERPINA1, SERPINB3, SERPINB4, SERPINB5, SLC26A4, SPDEF, ST3GAL6, STXBP1, TLR3, TRPV1
Column: 41598_2018_19837_MOESM2_ESM.xlsx-Table_S7-Unnamed_5
Caption: Supplementary Tables S1–11

Paper: PMC5784090
